Paper: PMC6561145
Source: Rummagene, which extracts columns of genes from supplementary tables. Genes are given as human symbols even where the study used another organism, and not in the table's order.

Column: medscimonit-25-4137.nxml--SiRNA_name
Caption: primer sequences for SIRT1, SIRT2, SIRT3, SIRT4, SIRT5, SIRT6, and SIRT7 are listed in **Table 2**  PCR primers sequences for SIRT1, SIRT2, SIRT3, SIRT4, SIRT5, SIRT6, and SIRT7SIRT1SIRT2SIRT3SIRT4SIRT5SIRT6SIRT7CD40GAPDH
Genes (7): SIRT1 SIRT2 SIRT3 SIRT4 SIRT5 SIRT6 SIRT7

Column: medscimonit-25-4137.nxml--Gene
Genes (9): CD40 GAPDH SIRT1 SIRT2 SIRT3 SIRT4 SIRT5 SIRT6 SIRT7
